Paper: PMC12417778 (part 3 of 3)
Gene lists read by software from the paper's tables and supplementary files (Rummagene). Names were converted to human gene symbols, whatever the organism studied; row order is not kept.

Column: ADHM-14-0-s002.xlsx-ch_Cluster_4_st_vs_dyn-Symbol
Genes (643): A1BG, ABHD14A, ACAT2, ACTA2, ACTB, ACTG1, ACTG2, ACTN1, ADAM12, ADAMTS1, ADM, AHNAK, AHR, AKR1B1, AKR1C1, AKR1C2, AKT1, ALDH6A1, ALPK2, ANGPTL4, ANGPTL7, ANKRD37, APOD, APOE, AQP1, ARC, ARHGEF10, ARID3A, ARRDC3, ARSL, ASGR1, ASNS, ASPM, ATF3, ATP13A2, ATP2B1, AXIN2, B2M, BAG5, BCL10, BCL3, BMAL2, BMP4, BORCS8, BRD2, BST1, BTG2, C11orf96, C1QL1, C1QTNF1, CADM1, CAMKK1, CAPN6, CAPS, CARD6, CAVIN1, CBS, CBX4, CCDC112, CCDC24, CCN2, CCN3, CCN5, CCN6, CCNB1, CCNB2, CD14, CD248, CD320, CD83, CDA, CDC42EP2, CDH13, CDKN2C, CDO1, CENPE, CENPF, CH25H, CHAD, CHI3L2, CHIC2, CHST6, CILP, CIMAP1B, CIMAP3, CITED2, CLDN7, CLIC3, CLU, CNFN, CNN1, CNN2, CNPY2, CNPY3, CNPY4, CNTN1, COL11A1, COL12A1, COL14A1, COL15A1, COL16A1, COL1A1, COL2A1, COL4A2, COL5A1, COL5A3, COL6A1, COL6A2, COL6A3, COL9A2, COMP, CORIN, CPED1, CREB3L2, CRIP1, CRTAC1, CRYAB, CRYGS, CSRP1, CTDSPL, CTH, CTSC, CTSS, CX3CL1, CXCL12, CYP51A1, CYS1, CYTL1, DDIT4, DEK, DHCR24, DIAPH3, DKK3, DNAJC30, DNALI1, DOK6, DPP4, DPT, EBP, ECM1, EDEM1, EGFLAM, EGR3, EHD4, EIF4A2, ELMO1, ELOVL6, ENO1, ENPP2, EPHX2, EPSTI1, EZH2, FAAH, FABP3, FADS1, FADS2, FADS3, FAM117A, FAM180A, FAM180B, FAM20C, FAM43A, FASN, FBLN7, FBXO2, FDFT1, FDPS, FGF13, FGFBP2, FHIT, FIBIN, FLNA, FLNB, FOS, FOSL1, FOXM1, FRZB, FSCN3, FUCA1, FXYD1, FXYD2, FXYD6, FXYD6-FXYD2, FYB1, FZD1, GABBR2, GADD45B, GADD45G, GAL3ST4, GAPDH, GAS6, GASK1B, GCHFR, GCNA, GDF15, GDNF, GFOD1, GGT5, GLIS2, GORAB, GPC4, GPM6B, GPR137B, GPRC5A, GPRC5C, GPX3, GREM1, GRP, GSTA4, GSTO2, GUCY1B1, H1-2, H1-5, H2AC17, H2AC18, H2AC19, H2AC20, H4C3, HAAO, HACD4, HAS2, HCFC1R1, HES1, HEXIM1, HHIPL2, HILPDA, HLA-DMA, HLA-DPA1, HMGA1, HMGCR, HMGCS1, HMOX1, HOPX, HS6ST1, HSPA1A, HSPA1B, HSPB1, HSPB7, HSPG2, HSPH1, HYAL2, ICAM2, IDI1, IER5L, IFI27, IFI30, IFI44L, IFI6, IFIT1, IFIT3, IFITM1, IFITM10, IFITM2, IGF1, IGFBP2, IGFBP6, IGFBP7, IL11, INPP5A, INSIG1, IQCN, IRF7, IRX3, ISG15, ISG20, ISYNA1, ITGB1, ITGB2, ITM2A, ITM2B, JAM2, JDP2, KCNK15, KCNMA1, KCTD15, KIAA1549L, KLHL4, KLRD1, LAGE3, LAMB3, LAMC2, LBX2, LCTL, LGALS1, LGI2, LIF, LIMCH1, LIMS2, LMNA, LOXL2, LOXL4, LRIF1, LSS, LY6K, LYNX1, LYRM1, MALL, MAMDC2, MANF, MANSC1, MAPK11, MAZ, MCOLN3, MDK, ME3, MEDAG, MEGF6, MEOX2, MEST, MFAP5, MGP, MGST1, MIA, MICAL2, MIDEAS, MKNK2, MMAB, MMP11, MMP23B, MMP3, MOCOS, MRGPRF, MRNIP, MRPL23, MRPS6, MSC, MSLN, MSMO1, MSMP, MSX1, MT-ATP8, MT1E, MT1F, MT1G, MT1H, MT1M, MT1X, MT2A, MTCL1, MTHFD2, MTHFD2L, MTSS1, MVD, MVK, MX1, MYBL1, MYH9, MYL9, MYLK, MYOF, NABP1, NDN, NEFH, NFATC2, NHSL2, NHSL3, NIBAN2, NINJ1, NKAIN4, NKD1, NPC2, NPM1, NPW, NR4A1, NR4A2, NR4A3, NT5DC2, NTM, NTRK2, NUDT1, NXN, NXT1, OAS3, P4HA3, PAK3, PAPSS1, PAQR4, PBXIP1, PCK2, PCLAF, PCOLCE2, PDE4B, PDE4D, PDK1, PDLIM3, PENK, PGAM2, PGAM4, PHGDH, PHLDA1, PHYHD1, PIEZO2, PIGP, PLAAT3, PLAAT4, PLBD1, PLEC, PLEKHA2, PLEKHG2, PLK2, PLPP1, PLPP5, PM20D2, PODN, POLG2, POLR2L, POLR3G, POSTN, PPP1R14C, PPP1R3C, PRC1, PRG4, PRICKLE1, PROCR, PRR4, PRRG4, PRRX2, PRSS23, PRSS35, PRXL2A, PRXL2B, PSAT1, PTER, PTGER4, PTH1R, PTHLH, PTK7, PTN, PTPN22, PTTG1, PXYLP1, PYCR1, QPCT, R3HDML, RAB3B, RABGAP1, RAC3, RAMP2, RARRES2, RBM3, RCAN1, RDH10, RELT, RFLNB, RFPL4B, RGS17, RIGI, RIPK2, RNASEH2C, RNASET2, RNF103-CHMP3, RNF167, RPL11, RPL17, RPL22L1, RPL26, RPL27, RPL35, RPL36A, RPL36A-HNRNPH2, RPL37, RPL37A, RPL38, RPL39, RPL5, RPS10-NUDT3, RPS17, RPS21, RPS27, RPS29, RPS7, RRAD, RRAGD, RSPO2, RSPO3, RSRP1, RUNX2, S100A1, S100A2, S100A6, S100B, SAMD9, SAP30, SAT1, SCARA3, SCARF2, SCD, SCN1B, SCRG1, SELENBP1, SELENON, SELENOP, SEMA4A, SEMA7A, SERPINA1, SERPINA3, SERPINA5, SERPINE2, SERPINI1, SERTAD1, SERTAD4, SFRP1, SFRP2, SGK1, SH3PXD2A, SHMT2, SLC16A3, SLC1A3, SLC1A5, SLC20A1, SLC25A44, SLC29A1, SLC2A4RG, SLC30A1, SLC38A3, SLC41A3, SLC5A3, SLC7A11, SLITRK6, SLPI, SMAD7, SMKR1, SMOC1, SMOC2, SMYD3, SNORC, SNRNP35, SOCS1, SOCS3, SOD2, SOD3, SORCS2, SOX5, SOX9, SPAG4, SPEG, SPINT2, SPON2, SPRYD4, SPSB1, SPTLC3, SQLE, SREBF2, SRGN, SRPX2, SRSF3, SSBP3, ST3GAL5, ST8SIA1, STAT3, STEAP3, STEAP4, STING1, STK17A, STK17B, STX2, STXBP5, SUGCT, SULF1, SYNC, SYNE3, SYNM, SYT11, SYT7, SYTL2, TAGLN, TAMALIN, TCEAL2, TCTA, TEAD3, TENM2, TENT5C, TET3, TEX29, TFPI, TFPI2, TGFBI, THBS2, TJP2, TK1, TLE2, TLE4, TLR3, TM2D1, TMEM119, TMEM158, TMEM179B, TMEM200B, TMEM255B, TMEM26, TMEM50B, TMEM97, TNFAIP6, TNFAIP8, TNFRSF11B, TNFRSF18, TNFRSF21, TNFSF10, TNNT3, TOB1, TP53I11, TP53I3, TPCN2, TPM1, TPM2, TPM4, TPX2, TRA2B, TRAF5, TRIB3, TRIM7, TRPS1, TSPAN1, TSPAN13, TSPAN18, TSPAN2, TSPAN6, TSPYL4, TSTD1, TUBA1B, TUBB3, TUBB4B, TWF2, TXNIP, TYMS, UBALD2, UBE2S, UQCC5, USP54, UST, UTRN, VAMP8, VCAM1, WDR83OS, WNT7B, WWC1, WWTR1, ZBTB2, ZBTB20, ZFAND6, ZFP36, ZNF136, ZNF780A

Column: ADHM-14-0-s002.xlsx-ch_Cluster_5_st_vs_dyn-GeneId
Genes (109): ACTG2, ADAMTS4, AKR1B1, AKR1C2, APOD, C1QL1, CADM1, CCN2, CCN6, CDO1, CHI3L2, CILP, CILP2, CLIC3, COL9A2, COLEC12, CRYAB, CRYGS, CTSH, CYTL1, DOK1, DPT, ECRG4, EEIG1, FABP3, FABP4, FBXO2, FGF1, FGF2, FGFBP2, FLNA, FMOD, FRZB, FXYD2, FXYD6, FXYD6-FXYD2, G0S2, GAP43, H1-1, H1-2, H2AC14, H2AC20, H4C3, HES1, HLA-B, HSPA1A, HSPA1B, IGFBP7, ISG15, ITM2A, KCNMA1, KRT17, LOXL3, LTC4S, MATN3, MFAP5, MGP, MGST1, MIA, MMP11, MMP23B, MMP3, MSMP, MT1G, NPW, PARP4, PCOLCE2, PDE4B, PENK, PLPP3, PLPP5, PLXDC1, PRELP, PRG4, PRSS35, PTGER2, PTGS2, RIPK2, RPL36A-HNRNPH2, S100A1, S100A2, S100B, SCARF2, SCRG1, SCX, SERPINA1, SERPINA3, SERPINE1, SERPINE2, SLC7A8, SLC9B2, SMOC2, SNAI1, SNORC, SOD3, SPINT2, SPON1, SRM, SRPX2, STC2, TBX3, THAP7, THBS1, TM4SF1, TNFAIP6, TNFAIP8, TRIB3, TSPAN2, TSPAN6

Column: ADHM-14-0-s002.xlsx-ch_Cluster_5_st_vs_dyn-Symbol
Genes (115): ACTA2, ACTG2, ADAMTS4, AKR1B1, AKR1C2, APOD, C1QL1, CADM1, CCN2, CCN6, CDO1, CHI3L2, CILP, CILP2, CLIC3, COL1A1, COL9A2, COLEC12, CRYAB, CRYGS, CTSH, CYTL1, DOK1, DPT, ECRG4, EEIG1, FABP3, FABP4, FBXO2, FGF1, FGF2, FGFBP2, FLNA, FMOD, FRZB, FXYD2, FXYD6, FXYD6-FXYD2, G0S2, GAP43, H1-1, H1-2, H2AC14, H2AC18, H2AC19, H2AC20, H4C3, HES1, HLA-B, HSPA1A, HSPA1B, IGFBP7, ISG15, ITM2A, KCNMA1, KRT17, LOXL3, LTC4S, MATN3, MFAP5, MGP, MGST1, MIA, MMP11, MMP23B, MMP3, MSMP, MT1G, NPW, PARP4, PCOLCE2, PDE4B, PENK, PLPP3, PLPP5, PLXDC1, PRELP, PRG4, PRSS35, PTGER2, PTGS2, RIPK2, RPL36A-HNRNPH2, RPL5, S100A1, S100A2, S100B, SCARF2, SCRG1, SCX, SERPINA1, SERPINA3, SERPINE1, SERPINE2, SLC7A8, SLC9B2, SMOC2, SNAI1, SNORC, SOD2, SOD3, SPINT2, SPON1, SRM, SRPX2, STC2, TBX3, THAP7, THBS1, TM4SF1, TNFAIP6, TNFAIP8, TRIB3, TSPAN2, TSPAN6

Column: ADHM-14-0-s002.xlsx-Cluster_5_single_vs_cocu-GeneId
Genes (1042): A2M, AAMDC, ABHD14A, ABI3BP, ABLIM3, ACAN, ACKR3, ACP6, ACTA2, ADAM12, ADAMTS12, ADAMTS14, ADAMTS4, ADAMTS6, ADAMTSL3, ADD3, ADIRF, ADPRHL1, ADRA2A, AFF2, AFF3, AGBL3, AHNAK2, AK1, AKR1C3, ALDH1L2, ALDH2, ALDH7A1, ALPL, AMD1, AMIGO2, ANGPT1, ANGPTL2, ANGPTL4, ANK3, ANKRD29, ANKRD37, ANLN, ANO1, ANP32E, ANTXR1, AOC2, APLF, APOBEC3A, APOBEC3B, APOD, AQP1, AQP3, ARC, ARHGAP11A, ARHGAP11B, ARHGAP18, ARHGAP29, ARHGDIB, ARID5B, ARL4C, ARL6IP1, ARRDC3, ASB13, ASGR1, ASNS, ASPM, ASPN, ASS1, ATAD2, ATAD5, ATG16L2, ATL1, ATOH8, ATP1B1, AURKA, AURKB, AVPI1, AXL, BAMBI, BARD1, BARX1, BCL2A1, BCL6, BCL9, BDNF, BGLAP, BIRC3, BIRC5, BMAL2, BMP2, BMP3, BMP4, BNC2, BRCA1, BRCA2, BST1, BTG1, BTN3A2, BUB1, BUB1B, C11orf96, C12orf75, C18orf54, C1QTNF2, C1QTNF7, C3orf52, C4orf46, C5AR2, CA11, CA2, CAB39, CABYR, CACNB3, CADM1, CALM3, CAMSAP1, CAPG, CAPN6, CARHSP1, CAVIN1, CAVIN3, CBX1, CCDC110, CCDC18, CCDC77, CCDC8, CCL2, CCN2, CCNA2, CCNB1, CCNB2, CCSAP, CD24, CD82, CD83, CDC20, CDC25B, CDC27, CDC42EP3, CDCA2, CDCA3, CDCA4, CDCA5, CDCA8, CDCP1, CDH13, CDH19, CDK1, CDK19, CDK2AP1, CDK6, CDKN1A, CDKN1C, CDKN2C, CDKN2D, CDKN3, CEBPB, CEBPD, CEMIP, CENPA, CENPE, CENPF, CENPH, CENPL, CENPM, CENPN, CENPO, CENPU, CENPW, CEP112, CEP128, CEP162, CEP192, CEP55, CEP57L1, CGNL1, CH25H, CHAD, CHADL, CHI3L1, CHN1, CHST1, CHST11, CIP2A, CIT, CITED2, CITED4, CKAP2, CKAP2L, CKAP5, CKB, CKS1B, CKS2, CLIC3, CLSPN, CLTCL1, CLU, CNTN1, CNTRL, COL10A1, COL11A2, COL14A1, COL15A1, COL16A1, COL1A1, COL2A1, COL3A1, COL4A1, COL5A3, COL6A1, COL6A2, COL9A1, COL9A2, COL9A3, COMT, CORO1C, COXFA4L2, CPAP, CPE, CPTP, CRABP2, CRAT, CREB3L1, CREB5, CREM, CRIP1, CRYGS, CSPG4, CSRNP3, CSRP1, CTH, CTNNBIP1, CTSB, CTSD, CTSH, CTSK, CTTNBP2, CXCL1, CXCL14, CXCL8, CYGB, CYP1B1, CYP26A1, CYS1, CYTL1, DACT1, DBNDD1, DCBLD1, DDX39A, DENND2B, DENND2C, DENND3, DEPDC1, DERL3, DHRS4L2, DIAPH3, DLGAP5, DLX5, DNAJB1, DNAJB9, DOCK10, DOP1B, DPM3, DPYSL3, DRD4, DSG2, DSTN, DTX2, DTYMK, DUSP10, DUSP4, DVL1, EBF1, ECM1, ECRG4, ECT2, EFEMP1, EFHD1, EFNA1, EFNA4, EFNB2, EGFLAM, EGR1, EGR3, EHD4, EIF2S2, EIF4EBP1, ELL2, ELN, EMC9, EMP2, ENHO, ENPP2, ENTPD7, EPS8L2, EPYC, ERGIC3, ERRFI1, ESCO2, ETS2, ETV1, ETV4, EZH2, F13A1, F3, FABP3, FAM111A, FAM13B, FANCI, FAT3, FBLN1, FBXO2, FBXO30, FBXO32, FBXO48, FCER1G, FGF18, FGF2, FGFBP2, FGFR3, FGFRL1, FGGY, FHL3, FHOD1, FHOD3, FIBIN, FILIP1L, FKBP11, FKBP5, FKBP7, FMC1, FMOD, FNBP1, FOS, FOSL1, FOXC1, FOXC2, FOXM1, FOXS1, FRY, FST, FSTL3, FXYD1, FXYD2, FXYD6-FXYD2, FYB1, FYN, FZD1, FZD2, FZD8, G2E3, GALNT3, GAP43, GAREM1, GAS1, GAS2L3, GAS6, GAS7, GBP3, GDF10, GEM, GEN1, GFRA2, GGH, GINS4, GJB2, GLA, GLIPR1, GLIPR2, GOLM1, GPAM, GPM6B, GPNMB, GPR183, GPR85, GPRC5A, GPRC5C, GPRIN3, GSTM3, GTF2B, GTF2IRD1, GTSE1, H1-1, H1-10, H1-4, H1-5, H2AC14, H2AX, H2AZ1, H3C4, HACD4, HAPLN1, HAPLN3, HAUS8, HBEGF, HDAC5, HDGF, HHIP, HHIPL2, HIPK2, HLA-B, HLA-C, HLA-F, HLX, HMG20B, HMGA1, HMGA2, HMGB2, HMGB3, HMGN2, HMMR, HMOX1, HOPX, HOXB2, HPCAL1, HRH1, HS3ST3A1, HSD3B7, HSPA12A, HSPA1A, HSPA1B, HSPB7, HSPH1, IBSP, ID4, IER5L, IFI16, IFITM1, IFITM10, IFNE, IGF2, IGF2BP1, IGF2BP3, IGFBP3, IGFBP5, IL11, IL13RA2, IL6R, INCENP, INHBA, INSC, IQCJ-SCHIP1, IQCN, IQGAP3, IRAK2, IRF2BP2, IRS1, IRS2, IRX3, IRX5, ISLR, ITGA10, ITGA6, ITGB2, ITPRIP, ITSN1, JAG1, JAM2, JARID2, JCAD, JPT1, JUN, JUND, JUP, KANK1, KANK2, KANK4, KCNG1, KCNMA1, KCNMB4, KDSR, KHDRBS3, KIAA0408, KIAA1549L, KIF11, KIF14, KIF15, KIF18A, KIF20A, KIF20B, KIF21A, KIF22, KIF23, KIF26B, KIF27, KIF2C, KIF4A, KIFC1, KLF2, KLF4, KLF5, KLF9, KLHL21, KLK4, KLRC2, KMT2B, KNL1, KNSTRN, KPNA2, KRT16, KRT17, KRT18, KRT8, LARP6, LBR, LCTL, LDB2, LDLRAD4, LEAP2, LFNG, LGALS1, LGALS7, LGALS7B, LGI2, LIAT1, LIF, LIN9, LMNB1, LMNB2, LOC102724428, LOC128125822, LOXL1, LOXL2, LOXL3, LPAR4, LRCH2, LRRC17, LRRC32, LRRC75A, LRRCC1, LRRN4CL, LTC4S, MAB21L2, MAD2L1, MALL, MAN1A1, MAN2A1, MAP1A, MAP1B, MARCHF3, MAST4, MATN3, MCOLN2, MDFI, ME1, MEF2A, MEF2C, MEIS2, MELK, MELTF, MFAP4, MFAP5, MFGE8, MGAT2, MIA, MID1, MINDY2, MIS18A, MIS18BP1, MKI67, MME, MMP11, MMP13, MMP16, MMP3, MMP7, MND1, MPHOSPH9, MRGPRF, MRPS24, MSMP, MSRB1, MT1F, MT1M, MTCL1, MTCL2, MTFR2, MTHFD2, MTHFD2L, MTHFS, MYBL1, MYBL2, MYH10, MYL3, MYL9, MYLK, MYO1B, MZT1, NADK2, NANOS1, NBPF1, NCAPD2, NCAPG, NCAPG2, NCAPH, NCOA7, NDC80, NDE1, NDRG1, NDUFA7, NDUFAF2, NEGR1, NEK2, NES, NFATC2, NFATC4, NFE2L2, NFIB, NFIL3, NFKBIZ, NGEF, NHSL2, NIBAN1, NIN, NINJ1, NINJ2, NNAT, NPC1, NPR3, NPW, NR4A1, NR4A2, NR4A3, NRG1, NRGN, NRIP3, NRM, NRP2, NSA2, NSD2, NTAN1, NTRK2, NUCB2, NUCKS1, NUDT14, NUDT6, NUDT8, NUF2, NUSAP1, OAS3, OCIAD2, ODC1, OIP5, OLFML2A, OLFML2B, OMD, ORC6, OSBPL10, OSBPL6, OSGIN2, OSMR, P3H2, PAK3, PANX3, PAPPA, PAPPA2, PAPSS1, PAPSS2, PARP8, PARPBP, PBK, PCDH10, PCDH18, PCDHGA7, PCK2, PCLAF, PDE4B, PDE4DIP, PDGFA, PDGFRB, PDLIM3, PDPN, PEA15, PELI1, PENK, PER1, PEX12, PGAM2, PGBD1, PGF, PHACTR1, PHF19, PHF23, PHGDH, PHLDA1, PHLDB2, PHOSPHO1, PID1, PIEZO2, PIK3R3, PIM1, PIM3, PIMREG, PKIA, PLA2G2A, PLA2R1, PLAG1, PLAGL1, PLAT, PLAU, PLCB1, PLCD1, PLEK2, PLEKHO1, PLIN3, PLK1, PLK2, PLK3, PLTP, PLXDC1, PLXNC1, PMF1-BGLAP, PML, POC1A, POGLUT3, PPA1, PPARGC1A, PPP1R14C, PPP1R3C, PRC1, PREX1, PRG4, PRKG1, PRPSAP1, PRR11, PRSS23, PSAT1, PSPH, PSRC1, PTBP2, PTCH1, PTCHD4, PTGER2, PTGES, PTGFRN, PTGS2, PTH1R, PTP4A1, PTPRG, PTTG1, PTTG1IP, PTX3, PXDN, PXYLP1, PYGB, QPRT, R3HCC1L, RAB11FIP4, RAB12, RAB15, RAB30, RAB3IL1, RACGAP1, RAD21, RAD51, RAD51AP1, RAD54B, RAI14, RALGPS2, RANGAP1, RAPH1, RARB, RARG, RASA4, RASA4B, RASL11B, RASSF1, RBP4, RCAN1, RCN1, RESF1, RGCC, RGS16, RGS2, RGS3, RHBDL2, RHOD, RIPK2, RNF144B, RNF145, RNF152, RNF212, RNF217, RNF26, RPGR, RPL23, RPL27A, RPL31, RPL36A-HNRNPH2, RPL37A, RPL38, RPL39L, RPL9, RPS10, RPS10-NUDT3, RPS11, RPS17, RPS20, RPS27, RPS29, RRM2, RSPO2, RSPO3, RTKN2, RUMY1, RUMY2, RUMY3, RUNX3, S100A1, S100A16, S100A2, S100A4, S100A5, S100B, S100P, S100PBP, SAC3D1, SAMD11, SAP30, SAPCD2, SARS1, SAT1, SCARB1, SCD, SCG5, SCIN, SCML2, SCRG1, SCT, SCUBE3, SDC1, SDC4, SEC11C, SEMA5A, SEMA6A, SEPTIN6, SERPINA3, SERPINA5, SERPINB7, SERPINE2, SERPINF1, SERPING1, SERTAD3, SERTAD4, SFRP4, SFXN5, SGCE, SGMS2, SGO1, SGO2, SH3BP5, SH3KBP1, SHCBP1, SHISA2, SIK1, SIPA1L1, SKA1, SKA3, SKIL, SLC10A7, SLC16A10, SLC16A3, SLC1A5, SLC25A37, SLC25A44, SLC38A1, SLC38A3, SLC40A1, SLC44A2, SLC5A3, SLC7A11, SLC7A2, SLC7A5, SLC7A8, SLPI, SMAD1, SMC2, SMC4, SMIM5, SMOC1, SMOC2, SMOX, SMS, SMTN, SMYD3, SNAI2, SNORC, SNX21, SOAT1, SOCS6, SOD3, SORCS2, SOX5, SOX6, SOX8, SOX9, SP7, SPAG5, SPC24, SPC25, SPDL1, SPECC1L, SPEG, SPOCD1, SPON1, SPON2, SPP1, SPRY2, SPTAN1, SPTBN1, SRGN, SRM, SRPX, SSC5D, SSX2IP, ST6GAL2, STBD1, STC2, STEAP3, STK17B, STK24, STK26, STK38L, STMN1, STON1, STXBP6, SULF2, SYNE2, SYT7, SYT8, TACC3, TACSTD2, TAFA5, TAGLN, TAMALIN, TAS2R20, TBX18, TCEA3, TCF19, TCF7L1, TDRD7, TEDC1, TENT5A, TES, TFEB, TGFA, TGFB1, TGFBI, TGFBR1, THBS3, THEMIS2, THY1, TIAM2, TIMP1, TIMP2, TIMP3, TIPARP, TK1, TLL1, TMEM106C, TMEM233, TMEM238, TMEM255B, TMEM26, TMPO, TMSB15A, TMSB4X, TNC, TNFAIP3, TNFAIP6, TNFAIP8, TNFRSF11B, TNFRSF19, TNFRSF6B, TNFSF10, TNFSF9, TNIK, TNNT3, TOMM40L, TOP2A, TPM4, TPST1, TPST2, TPX2, TRIB1, TRIL, TRIM59, TRIM69, TRIP13, TROAP, TRPS1, TRPV4, TSC22D1, TSC22D3, TSPAN18, TSPAN9, TTF2, TTK, TTLL7, TUBA1A, TUBA1B, TUBA1C, TUBA4A, TUBB, TUBB2B, TUBB3, TUBB4B, TUBB6, TUSC3, TYMS, UBE2C, UBE2S, UBE2T, UNC5B, UNC5C, URGCP-MRPS24, USP46, VAMP4, VAMP5, VANGL1, VCAN, VCL, VEGFC, VEZF1, VIT, WIF1, WNT11, WNT5A, WTAP, WWP2, XYLT1, ZBED5, ZFP90, ZFPM2, ZNF106, ZNF107, ZNF331, ZNF385B, ZNF43, ZNF468, ZNF667, ZNF93, ZNRF1, ZPR1, ZWILCH, ZWINT

Column: ADHM-14-0-s002.xlsx-Cluster_5_single_vs_cocu-Symbol
Genes (1051): A2M, AAMDC, ABHD14A, ABI3BP, ABLIM3, ACAN, ACKR3, ACP6, ACTA2, ADAM12, ADAMTS12, ADAMTS14, ADAMTS4, ADAMTS6, ADAMTSL3, ADD3, ADIRF, ADPRHL1, ADRA2A, AFF2, AFF3, AGBL3, AHNAK2, AK1, AKR1C3, ALDH1L2, ALDH2, ALDH7A1, ALPL, AMD1, AMIGO2, ANGPT1, ANGPTL2, ANGPTL4, ANK3, ANKRD29, ANKRD37, ANLN, ANO1, ANP32E, ANTXR1, AOC2, APLF, APOBEC3A, APOBEC3B, APOD, AQP1, AQP3, ARC, ARHGAP11A, ARHGAP11B, ARHGAP18, ARHGAP29, ARHGDIB, ARID5B, ARL4C, ARL6IP1, ARRDC3, ASB13, ASGR1, ASNS, ASPM, ASPN, ASS1, ATAD2, ATAD5, ATG16L2, ATL1, ATOH8, ATP1B1, AURKA, AURKB, AVPI1, AXL, BAMBI, BARD1, BARX1, BCL2A1, BCL6, BCL9, BDNF, BGLAP, BIRC3, BIRC5, BMAL2, BMP2, BMP3, BMP4, BNC2, BRCA1, BRCA2, BST1, BTG1, BTN3A2, BUB1, BUB1B, C11orf96, C12orf75, C18orf54, C1QTNF2, C1QTNF7, C3orf52, C4orf46, C5AR2, CA11, CA2, CAB39, CABYR, CACNB3, CADM1, CALM3, CAMSAP1, CAPG, CAPN6, CARHSP1, CAVIN1, CAVIN3, CBX1, CCDC110, CCDC18, CCDC77, CCDC8, CCL2, CCN2, CCNA2, CCNB1, CCNB2, CCSAP, CD24, CD82, CD83, CDC20, CDC25B, CDC27, CDC42EP3, CDCA2, CDCA3, CDCA4, CDCA5, CDCA8, CDCP1, CDH13, CDH19, CDK1, CDK19, CDK2AP1, CDK6, CDKN1A, CDKN1C, CDKN2C, CDKN2D, CDKN3, CEBPB, CEBPD, CEMIP, CENPA, CENPE, CENPF, CENPH, CENPL, CENPM, CENPN, CENPO, CENPU, CENPW, CEP112, CEP128, CEP162, CEP192, CEP55, CEP57L1, CGNL1, CH25H, CHAD, CHADL, CHI3L1, CHN1, CHST1, CHST11, CIP2A, CIT, CITED2, CITED4, CKAP2, CKAP2L, CKAP5, CKB, CKS1B, CKS2, CLIC3, CLSPN, CLTCL1, CLU, CNTN1, CNTRL, COL10A1, COL11A2, COL14A1, COL15A1, COL16A1, COL1A1, COL2A1, COL3A1, COL4A1, COL5A3, COL6A1, COL6A2, COL9A1, COL9A2, COL9A3, COMT, CORO1C, COXFA4L2, CPAP, CPE, CPTP, CRABP2, CRAT, CREB3L1, CREB5, CREM, CRIP1, CRYGS, CSPG4, CSRNP3, CSRP1, CTH, CTNNBIP1, CTSB, CTSD, CTSH, CTSK, CTTNBP2, CXCL1, CXCL14, CXCL8, CYGB, CYP1B1, CYP26A1, CYS1, CYTL1, DACT1, DBNDD1, DCBLD1, DDX39A, DENND2B, DENND2C, DENND3, DEPDC1, DERL3, DHRS4L2, DIAPH3, DLGAP5, DLX5, DNAJB1, DNAJB9, DOCK10, DOP1B, DPM3, DPYSL3, DRD4, DSG2, DSTN, DTX2, DTYMK, DUSP10, DUSP4, DVL1, EBF1, ECM1, ECRG4, ECT2, EFEMP1, EFHD1, EFNA1, EFNA4, EFNB2, EGFLAM, EGR1, EGR3, EHD4, EIF2S2, EIF4EBP1, ELL2, ELN, EMC9, EMP2, ENHO, ENPP2, ENTPD7, EPS8L2, EPYC, ERGIC3, ERRFI1, ESCO2, ETS2, ETV1, ETV4, EZH2, F13A1, F3, FABP3, FAM111A, FAM13B, FANCI, FAT3, FBLN1, FBXO2, FBXO30, FBXO32, FBXO48, FCER1G, FGF18, FGF2, FGFBP2, FGFR3, FGFRL1, FGGY, FHL3, FHOD1, FHOD3, FIBIN, FILIP1L, FKBP11, FKBP5, FKBP7, FMC1, FMOD, FNBP1, FOS, FOSL1, FOXC1, FOXC2, FOXM1, FOXS1, FRY, FST, FSTL3, FXYD1, FXYD2, FXYD6-FXYD2, FYB1, FYN, FZD1, FZD2, FZD8, G2E3, GALNT3, GAP43, GAREM1, GAS1, GAS2L3, GAS6, GAS7, GBP3, GDF10, GEM, GEN1, GFRA2, GGH, GINS4, GJB2, GLA, GLIPR1, GLIPR2, GOLM1, GPAM, GPM6B, GPNMB, GPR183, GPR85, GPRC5A, GPRC5C, GPRIN3, GSTM3, GTF2B, GTF2IRD1, GTSE1, H1-1, H1-10, H1-4, H1-5, H2AC14, H2AX, H2AZ1, H3C4, HACD4, HAPLN1, HAPLN3, HAUS8, HBEGF, HDAC5, HDGF, HHIP, HHIPL2, HIPK2, HLA-B, HLA-C, HLA-F, HLX, HMG20B, HMGA1, HMGA2, HMGB2, HMGB3, HMGN2, HMMR, HMOX1, HOPX, HOXB2, HPCAL1, HRH1, HS3ST3A1, HSD3B7, HSPA12A, HSPA1A, HSPA1B, HSPB7, HSPH1, IBSP, ID4, IER5L, IFI16, IFITM1, IFITM10, IFNE, IGF2, IGF2BP1, IGF2BP3, IGFBP3, IGFBP5, IL11, IL13RA2, IL6R, INCENP, INHBA, INSC, IQCJ-SCHIP1, IQCN, IQGAP3, IRAK2, IRF2BP2, IRS1, IRS2, IRX3, IRX5, ISLR, ITGA10, ITGA6, ITGB2, ITPRIP, ITSN1, JAG1, JAM2, JARID2, JCAD, JPT1, JUN, JUND, JUP, KANK1, KANK2, KANK4, KCNG1, KCNMA1, KCNMB4, KDSR, KHDRBS3, KIAA0408, KIAA1549L, KIF11, KIF14, KIF15, KIF18A, KIF20A, KIF20B, KIF21A, KIF22, KIF23, KIF26B, KIF27, KIF2C, KIF4A, KIFC1, KLF2, KLF4, KLF5, KLF9, KLHL21, KLK4, KLRC2, KMT2B, KNL1, KNSTRN, KPNA2, KRT16, KRT17, KRT18, KRT8, LARP6, LBR, LCTL, LDB2, LDLRAD4, LEAP2, LFNG, LGALS1, LGALS7, LGALS7B, LGI2, LIAT1, LIF, LIN9, LMNB1, LMNB2, LOXL1, LOXL2, LOXL3, LPAR4, LRCH2, LRRC17, LRRC32, LRRC75A, LRRCC1, LRRN4CL, LTC4S, MAB21L2, MAD2L1, MALL, MAN1A1, MAN2A1, MAP1A, MAP1B, MARCHF3, MAST4, MATN3, MCOLN2, MDFI, ME1, MEF2A, MEF2C, MEIS2, MELK, MELTF, MFAP4, MFAP5, MFGE8, MGAT2, MIA, MID1, MINDY2, MIS18A, MIS18BP1, MKI67, MME, MMP11, MMP13, MMP16, MMP3, MMP7, MND1, MPHOSPH9, MRGPRF, MRPS24, MSMP, MSRB1, MT-ATP6, MT-CO3, MT-ND1, MT-ND3, MT-ND6, MT1F, MT1M, MTCL1, MTCL2, MTFR2, MTHFD2, MTHFD2L, MTHFS, MYBL1, MYBL2, MYH10, MYL3, MYL9, MYLK, MYO1B, MZT1, NADK2, NANOS1, NBL1, NBPF1, NCAPD2, NCAPG, NCAPG2, NCAPH, NCOA7, NDC80, NDE1, NDRG1, NDUFA7, NDUFAF2, NEGR1, NEK2, NES, NFATC2, NFATC4, NFE2L2, NFIB, NFIL3, NFKBIZ, NGEF, NHSL2, NIBAN1, NIN, NINJ1, NINJ2, NNAT, NPC1, NPR3, NPW, NR4A1, NR4A2, NR4A3, NRG1, NRGN, NRIP3, NRM, NRP2, NSA2, NSD2, NTAN1, NTRK2, NUCB2, NUCKS1, NUDT14, NUDT6, NUDT8, NUF2, NUSAP1, OAS3, OCIAD2, ODC1, OIP5, OLFML2A, OLFML2B, OMD, ORC6, OSBPL10, OSBPL6, OSGIN2, OSMR, P3H2, PAK3, PANX3, PAPPA, PAPPA2, PAPSS1, PAPSS2, PARP8, PARPBP, PBK, PCDH10, PCDH18, PCDHGA7, PCK2, PCLAF, PDE4B, PDE4DIP, PDGFA, PDGFRB, PDLIM3, PDPN, PEA15, PELI1, PENK, PER1, PEX12, PGAM2, PGBD1, PGF, PHACTR1, PHF19, PHF23, PHGDH, PHLDA1, PHLDB2, PHOSPHO1, PID1, PIEZO2, PIK3R3, PIM1, PIM3, PIMREG, PKIA, PLA2G2A, PLA2R1, PLAG1, PLAGL1, PLAT, PLAU, PLCB1, PLCD1, PLEK2, PLEKHO1, PLIN3, PLK1, PLK2, PLK3, PLTP, PLXDC1, PLXNC1, PMF1-BGLAP, PML, POC1A, POGLUT3, PPA1, PPARGC1A, PPP1R14C, PPP1R3C, PRC1, PREX1, PRG4, PRKG1, PRPSAP1, PRR11, PRSS23, PSAT1, PSPH, PSRC1, PTBP2, PTCH1, PTCHD4, PTGER2, PTGES, PTGFRN, PTGS2, PTH1R, PTP4A1, PTPRG, PTTG1, PTTG1IP, PTX3, PXDN, PXYLP1, PYGB, QPRT, R3HCC1L, RAB11FIP4, RAB12, RAB15, RAB30, RAB3IL1, RACGAP1, RAD21, RAD51, RAD51AP1, RAD54B, RAI14, RALGPS2, RANGAP1, RAPH1, RARB, RARG, RASA4, RASA4B, RASL11B, RASSF1, RBP4, RCAN1, RCN1, RESF1, RGCC, RGS16, RGS2, RGS3, RHBDL2, RHOD, RIPK2, RNF144B, RNF145, RNF152, RNF212, RNF217, RNF26, RPGR, RPL11, RPL23, RPL26, RPL27A, RPL31, RPL36A-HNRNPH2, RPL37A, RPL38, RPL39L, RPL9, RPS10, RPS10-NUDT3, RPS11, RPS17, RPS20, RPS27, RPS29, RPS7, RRM2, RSPO2, RSPO3, RTKN2, RUMY1, RUMY2, RUMY3, RUNX3, S100A1, S100A16, S100A2, S100A4, S100A5, S100B, S100P, S100PBP, SAC3D1, SAMD11, SAP30, SAPCD2, SARS1, SAT1, SCARB1, SCD, SCG5, SCIN, SCML2, SCRG1, SCT, SCUBE3, SDC1, SDC4, SEC11C, SEMA5A, SEMA6A, SEPTIN6, SERPINA3, SERPINA5, SERPINB7, SERPINE2, SERPINF1, SERPING1, SERTAD3, SERTAD4, SFRP4, SFXN5, SGCE, SGMS2, SGO1, SGO2, SH3BP5, SH3KBP1, SHCBP1, SHISA2, SIK1, SIPA1L1, SKA1, SKA3, SKIL, SLC10A7, SLC16A10, SLC16A3, SLC1A5, SLC25A37, SLC25A44, SLC26A2, SLC38A1, SLC38A3, SLC40A1, SLC44A2, SLC5A3, SLC7A11, SLC7A2, SLC7A5, SLC7A8, SLPI, SMAD1, SMC2, SMC4, SMIM5, SMOC1, SMOC2, SMOX, SMS, SMTN, SMYD3, SNAI2, SNORC, SNX21, SOAT1, SOCS6, SOD2, SOD3, SORCS2, SOX5, SOX6, SOX8, SOX9, SP7, SPAG5, SPC24, SPC25, SPDL1, SPECC1L, SPEG, SPOCD1, SPON1, SPON2, SPP1, SPRY2, SPTAN1, SPTBN1, SRGN, SRM, SRPX, SSC5D, SSX2IP, ST6GAL2, STBD1, STC2, STEAP3, STK17B, STK24, STK26, STK38L, STMN1, STON1, STXBP6, SULF2, SYNE2, SYT7, SYT8, TACC3, TACSTD2, TAFA5, TAGLN, TAMALIN, TAS2R20, TBX18, TCEA3, TCF19, TCF7L1, TDRD7, TEDC1, TENT5A, TES, TFEB, TGFA, TGFB1, TGFBI, TGFBR1, THBS3, THEMIS2, THY1, TIAM2, TIMP1, TIMP2, TIMP3, TIPARP, TK1, TLL1, TMEM106C, TMEM233, TMEM238, TMEM255B, TMEM26, TMPO, TMSB15A, TMSB4X, TNC, TNFAIP3, TNFAIP6, TNFAIP8, TNFRSF11B, TNFRSF19, TNFRSF6B, TNFSF10, TNFSF9, TNIK, TNNT3, TOMM40L, TOP2A, TPM4, TPST1, TPST2, TPX2, TRIB1, TRIL, TRIM59, TRIM69, TRIP13, TROAP, TRPS1, TRPV4, TSC22D1, TSC22D3, TSPAN18, TSPAN9, TTF2, TTK, TTLL7, TUBA1A, TUBA1B, TUBA1C, TUBA4A, TUBB, TUBB2B, TUBB3, TUBB4B, TUBB6, TUSC3, TYMS, UBE2C, UBE2S, UBE2T, UNC5B, UNC5C, URGCP-MRPS24, USP46, VAMP4, VAMP5, VANGL1, VCAN, VCL, VEGFC, VEZF1, VIT, WIF1, WNT11, WNT5A, WTAP, WWP2, XYLT1, ZBED5, ZFP90, ZFPM2, ZNF106, ZNF107, ZNF331, ZNF385B, ZNF43, ZNF468, ZNF667, ZNF93, ZNRF1, ZPR1, ZWILCH, ZWINT
